Paper: PMC9393255
Source: Rummagene, which extracts columns of genes from supplementary tables. Genes are given as human symbols even where the study used another organism, and not in the table's order.

Column: Table2.xlsx-Sheet1-Unnamed_1
Caption: Click here for additional data file
Genes (668): AMPD3, NOS2, KCNQ1, CXCL13, NDRG4, AGTR2, CIITA, CD200R1, MX1, CA9, CD38, THSD4, ID4, MAFB, TRPC3, MOCOS, DHRS7, GZMA, GJB1, PRDX1, KIF26A, TNFRSF13B, CABP1, CDKN1A, CASR, MAN1A1, SCNN1G, KCNJ4, HOXB6, RAB15, CDX4, SORD, RAB17, IL7R, SCUBE2, S100A4, LAMP3, MASP1, NPR3, LYPD6B, MYOM2, ATOSB, RHPN1, SEMA3B, HMCN1, TRAFD1, XCL1, AMN, GPR75, TMEM61, CYP2D6, PRDX6, PNPLA2, ADAMTS18, SOAT1, MLKL, MAL, PTGDS, SLC22A3, GCNT4, BMP7, TMEM45A, SLC6A7, ADGRG7, MEA1, WNK2, SST, TGM4, IRF7, KLHL9, SH3BGRL2, ATP6V1D, HBEGF, GPR82, IFI6, SLC38A3, THNSL2, VIPR1, NPL, CNDP1, UPP1, IGFBP2, COX14, MAMDC4, DNAH5, SLC60A1, XKR4, FTCD, SCNN1B, TPH1, ADAMTS17, CXXC4, PLEKHS1, NR4A1, CFTR, STING1, SMS, SCN9A, RXFP4, ARL10, CD72, TMEM86A, ELMOD1, GNLY, IFFO2, NMNAT3, ACKR4, SLC4A1, ALDH9A1, CAST, SLN, PLCE1, GLOD5, KCNS3, C1QTNF12, RASD1, TBX3, CHST1, BLVRA, KLF10, RGS20, HELZ2, PLD4, ADGRG6, NMI, BTK, GAB2, PRAG1, CLDN10, PTN, CPO, IL17REL, HSPB9, IGSF9B, NRG4, MALRD1, HOXC9, TMEM125, ALOX5, ACSL5, FER1L6, ACSS1, RASL12, SERPINB6, CALB1, NEU2, SMIM5, H2AX, VSNL1, GSTA4, TMEM158, TMEM37, EVI2A, MAPK10, PXK, TLL2, C6orf58, REEP6, IFIT5, MTSS1, TAC1, PGR, IRF9, GLIS1, GCG, NCF4, ABCG8, FGF19, ENTPD3, OASL, ABCB1, KIF12, GPR21, NMB, SCCPDH, TMPRSS7, C12orf75, SPP1, CEBPD, RPRM, ASIC5, DHDH, EIF2AK2, TP53I11, MAB21L1, SLC22A4, CYP1B1, ACCSL, F11, ZFPM1, CRTAM, AQP5, ITIH2, SH3BP2, ARHGAP24, UBTD1, FDPS, ARL11, MLNR, VMA12, RAB43, SMYD1, DHRS11, TUSC3, AOX1, GRM2, FGGY, TIAM1, SLC1A1, CARD10, FABP4, TNFRSF11B, ACOT12, OTOP2, TMEM252, B4GALT6, IL22, SLC46A1, RBP7, PAPPA, ZNFX1, C1QTNF8, ZMYND12, PLA2G5, SLC67A1, SYK, IL12RB2, LMO3, AKR1B1, CHRNA7, SOX6, PLXNA4, FDFT1, DDX60, MOV10, SLC30A10, PHF11, PTPN20, CACNA1D, CCKAR, BORCS6, FGF13, NT5DC1, NOX4, IFNGR1, H1-8, TM4SF4, CFAP20DC, SLC5A11, AOC1, HPGDS, NMRAL1, UNC5D, IFT57, CHIA, MICAL2, FREM2, RNF152, RILP, ATP2B1, LRAT, RAP1GAP, FLRT3, PLA2G2E, C15orf62, TRIM8, SLC26A6, MDGA2, ATP6V0E1, SLC6A18, KBTBD11, CDO1, APOA1, SACK1F, CYBRD1, STARD5, ANO4, USP43, SYT4, GCH1, HOXD9, ATP6V0B, IL13RA2, SLC13A1, SCTR, GDPD4, XKR9, CPLX1, CTTNBP2, ARRDC2, CDR2, ABHD3, REG4, CFAP45, C1R, USP2, KRT40, CHST11, SLC41A2, SLC5A6, FST, MYOM1, HOXB8, GLP2R, FREM1, TFF2, MCF2L, SLC38A4, CHST6, SACK1B, PTPRT, SLC6A20, SLC6A19, SPTSSB, AKR1E2, DIPK1C, AVPR2, PATL2, NQO1, CPN1, CCK, SLC4A4, CWH43, MAP3K15, HCK, LY6E, NMUR1, IFI35, SLC6A6, PPARG, TMTC4, FLT3, ROGDI, PDZK1, PLCD4, NEURL1B, A1CF, LPL, UNC93A, TPPP, DPEP1, CALHM6, PHLDA2, KCNK5, CACNG1, IFI27L2, LDLR, ABCG5, SLC5A8, GCK, MMP7, ANKDD1B, TMIGD1, KCNS2, SLC7A9, PANX2, CDHR1, PEPD, ASIC2, SDF2, SLC26A5, FNDC5, CAPN8, ATP6V1E1, ARHGAP44, CBR3, SYT14, SPNS2, CXCR5, HOXB9, FGG, ATP6V0C, ANLN, TLR3, FAM3D, SCD, IL7, LAMB3, CA4, IRX6, ADA, SERPINA10, ENPEP, MLN, NR4A3, GCNT3, SNX10, CARMIL2, MGARP, IRF5, ATP6V1C2, SAMHD1, TP53I3, FSTL5, CYP2C18, BCO1, AICDA, CD36, KRT24, IFIH1, FOXD1, CHDH, ALPK3, CD79B, ATP6AP1, HSD17B2, SBSPON, RSAD2, NAPEPLD, FMO3, BEND4, PFKFB3, VASH1, LYG2, SLC37A2, TNFRSF8, GPHRA, HOXD10, ADH1C, DOK6, TRAK1, CLIC3, PCSK5, DHX58, ASTN2, SLC25A48, LIPH, CELSR2, H4C15, BEST4, QSOX1, POU2AF1, CMTR1, ARL14, FABP2, CD7, SORL1, OSBPL1A, SQLE, RNF213, EOMES, KLHL10, C5, EPHA7, CA8, ZC3HAV1, KRT7, LPCAT2, SPIC, GALNT14, USP12, PTBP3, CYBB, TRANK1, PKD2L2, AGPAT3, SLC2A9, HVCN1, SLC6A4, ATP6AP2, CAT, MME, TMEM140, TNIP3, SMAGP, BBS9, RRS1, RMDN2, ADAM22, ENPP3, LGI2, C22orf39, SIPA1L2, PAPSS2, DPP6, ASPHD2, CDKL2, MCOLN2, AFF3, ITGA4, GPRIN2, PITX2, OSR2, DNAJC30, PANK3, SLC26A1, DOCK4, COG7, TRPM6, HOXC8, LRFN1, PARP9, XDH, STAT1, DAPP1, SERPINB5, PNPLA3, CRACD, ADAMTSL5, CMPK2, GATA3, RAB3C, SEMA5A, THRSP, MT3, FAH, IRF1, CYP51A1, SLC16A9, DDX4, GPX1, SCT, F3, NMU, OR51E2, MGAT4D, RBP2, FUT7, SEMA6D, LPGAT1, PCK1, SALL4, ADAM19, ATP8B1, SLC5A12, FETUB, SCN4A, GATA5, SLC23A1, MSMO1, CUBN, RYR2, GPT2, PAX5, CLDN23, TRPC4, MEP1B, HOXD8, HIGD1C, ALDH1A1, SLC13A2, MITD1, FUT9, TSNARE1, MELTF, COL9A1, KRT80, SULT1C3, EML5, DNAJC5, CADPS2, JAKMIP1, AADAC, PADI3, SLC26A3, ITGB7, GPR157, PTAR1, RASL11B, VTN, LARGE1, SLC9A3, FAM219A, HS3ST3A1, GSTA3, S1PR4, SLC9A1, KCNB2, LEAP2, ELL2, MT4, FABP6, HOXD11, CAMK1G, RGS6, NKX3-2, DAB1, OGFR, UGT1A1, TNFSF15, SERPINB1, FAM13A, INSIG1, POLQ, CA2, SELENBP1, DOK3, SFXN5, DHCR24, WFDC2, CLIC5, PMP22, PROC, ALDH8A1, ETV7, ASCL2, SUSD1, WSCD2, SLITRK3, GAL, ODF2L, GRAPL, VAT1L, PIGBOS1, NXPH4, DNM1, PKP2, PDK4, SUSD2, BTNL2, NECAB2, HKDC1, NDUFB7, BMP2, PROKR1, KLHL6, AP5S1, SLC2A1, CTNS, SOSTDC1, HES6, COL17A1, KCNJ16, PRLH, SLC16A5, VIL1, PARP8, MCOLN3, EREG, FFAR4, B3GALT5, ATP6V1H, VNN1, STK17A, NTSR1, COX5B, XYLT1, AIFM2, DHCR7, SGK2, ST3GAL5, NECTIN4, SLC3A1, CLCN5, PTPRR, CLEC3B, TBC1D24, EYA2, SLC36A1, ANXA1, HMGCS1, NTS, PANX1, GAP43, PRKG2, CA7, HS3ST2, RXRG, PDK2, HTR2B, MACC1, SLC34A2, STEAP2, PRKAR2B, FSTL4, RASAL1, ZNF366, CD24

Column: DataSheet2.docx-0-Genes; DataSheet2.docx-1-Genes
Caption: Click here for additional data file
Genes (10): CCKAR, IL13RA2, XKR9, YWHAZ, IFI6, ACTB, INSIG1, KRT40, FABP2, IRF9
